Paper: PMC13677488
Source: Rummagene, which extracts columns of genes from supplementary tables. Genes are given as human symbols even where the study used another organism, and not in the table's order.

Column: Table1.docx-9-Supplemental_Table_S4_Differentially_Expressed_Genes_Representing_G_Protein_Receptor_Canonical_Pathway_in_Somatotropes_VCD_vs_Vehicle_Control_females_1
Genes (51): RXFP1 MEF2B JUN TDP2 PTK2 STAT3 GNAI3 PDPK1 SOS1 GPR155 MYL6 RRAS GDPD3 ADGRL1 MAP3K2 REL LGR4 GNG4 PAK4 SLC52A2 GPR137 MPPE1 PRKACB SSTR3 SIX1 PREX1 RASD1 FFAR4 HCN1 GPER1 NFKB2 CAMK2D GRM5 CREB1 MAP2K3 CHP1 PAK3 MAP3K10 CCRL2 PRKCE ROCK2 RAP1B CREB3L2 PAK1 GRK6 LPAR3 PDE7B MEF2D PLCB1 HCN2 PIK3R4

Column: Table1.docx-10-Supplemental_Table_S5A_Differentially_Expressed_Genes_in_Somatotropes_That_are_E2_Targets_VCD_vs_Vehicle_control_females_1
Genes (54): ARHGAP35 CRIM1 AGRN CCL25 CRTAC1 BTG2 ALG1 CRTAP CCND3 DBN1 BIK ARF5 ARHGEF12 ATP2B1 CDKL2 ANO1 ALDH6A1 CHEK1 AHR CSE1L ALAS1 BDNF ANGPT1 ARSG AEBP1 BCS1L CBX6 CRNKL1 BGN COA4 CTSK CREB3L2 BICD1 AR CBL CITED2 CDC42BPA BCL3 CCN1 CTSB CXXC4 ATPAF2 CTNND1 ALG5 CREB1 ATF3 AKAP12 BEX3 CD274 CSTB CDKN1B BAMBI CYP51A1 ACOT9

Column: Table1.docx-11-Supplemental_Table_S5B_Differentially_Expressed_Genes_in_Somatotropes_That_are_E2_Targets_VCD_vs_Vehicle_control_females_1
Genes (56): ENPP2 IGF2R HOMER1 HBP1 E4F1 GRB10 GLI2 DLG4 GLB1 DUSP5 ELK1 GNS HCN1 INSIG1 EIF3J ERBB3 HNRNPK IRS2 FUT8 EGR3 EGR2 ELK3 DUSP3 G6PD ELAVL1 IFRD1 GADD45G DSCAM EIF3B KAZN GALNT1 EMP1 GHR GPER1 FOSB KRT8 ILF3 HLA-A E2F3 HPCAL4 JUN DIAPH3 FSHB IDE IGF1 GOSR2 ETV6 HMGCS1 HMGCR HSPD1 HDAC11 KIF1A GRM5 ERH ECHDC2 ITGAV

Column: Table1.docx-12-Supplemental_Table_S5C_Differentially_Expressed_Genes_in_Somatotropes_That_are_E2_Targets_VCD_Vs_control_females_1
Genes (56): NOP58 MAOB PITX1 MCM7 PAQR3 NPAS4 PKM PHYHIPL PCP4L1 MMP14 MMD MAP2K3 MGAT1 OGN PFKL KRT10 PAK1 MT2A NR4A3 NDUFA3 MYO5B LAMP2 PLXNA4 NPR2 PEMT PDGFD NFYA PDIA4 NARF PBXIP1 OPA1 LRP1 LARP6 PKNOX2 LRP8 LGR4 NFKB2 NCOA6 MRPS24 PES1 PLEK MAK LHFPL2 PMPCB NPTXR MTCH1 MEIS2 NR2C1 MSMO1 NRG1 PLCB1 PENK LPIN1 NPM1 PLA2R1 PBX1

Column: Table1.docx-13-Supplemental_Table_S5D_Differentially_Expressed_Genes_in_Somatotropes_That_are_E2_Targets_VCD_vs_Vehicle_control_females_1
Genes (57): SLC39A6 SLC6A17 RAB31 RALGDS RORA PTPRJ SLCO2A1 PPP2CA RAD54L REL SPAG9 RAB6A SON RHOQ RPRM PTPRN SNAI2 SGSH RBBP8 PPM1D PPP2R2C PNPLA3 SLC2A13 SPOCK2 SMAD2 RYR2 PTCH1 RASD1 RUNX2 RXFP1 SEPTIN4 SOS1 PRDX4 SLC6A8 PTPRK PTPN1 PRL SNCA SFXN5 RFX5 SORL1 PURB SIK1 SKI SLC20A1 SMPD1 SEMA3A RBP4 SOCS1 SLC2A1 SORCS1 SLC25A12 RORC PTK2 SOX11 SMURF2 SOX5

Column: Table1.docx-14-Supplemental_Table_S5E_Differentially_Expressed_Genes_in_Somatotropes_That_are_E2_Targets_VCD_vs_Vehicle_control_females_1
Genes (41): TXNIP STAT3 TMEM258 SYNPO TPD52L1 STAT1 TRPC6 SYNE1 TRIM25 TMED9 TM4SF1 TMCC3 SYP TIMP3 STXBP1 ZBTB16 VEGFA SYNE3 TNFAIP3 SSR2 ST6GALNAC4 SRRM1 SRSF7 SSTR3 TJP3 TMF1 SYTL4 YPEL3 THRB STON1 TPD52 ZYX THRA TMSB4X TLE5 VCL SPRY4 WHRN TIMP2 TOP3B SREBF2

Column: Table1.docx-40-Supplemental_Table_S10A_Differentially_Expressed_Genes_Representing_G_Protein_Receptor_Canonical_Pathway_in_Lactotropes_VCD_vs_Vehicle_control_females_1
Genes (42): MAP3K12 KCNN2 GPR3 ELP1 AKT1 MAPK9 GPR18 JUN CELSR3 ADGRA3 ADCY6 CDC42 GNA13 CHRM3 MAP3K11 MAP2K2 CNGB3 CREB3L1 GPRIN1 GNG4 KCNN1 FZD8 HTR7 CREB3L2 MAP3K4 GPR180 FOXO1 LGR4 MAP2K6 GNA11 GPR83 KCNQ3 GPR171 ADGRA1 GPR137 GNAL GPR52 HRH4 CHP1 FOXO3 MAPK8 ADGRL1

Column: Table1.docx-41-Supplemental_Table_S10B_Differentially_Expressed_Genes_Representing_G_Protein_Receptor_Canonical_Pathway_in_Lactotropes_VCD_vs_Vehicle_control_females_1
Genes (44): SMPDL3A GNG4 WWTR1 NFKBIB PAK1 PDE12 PDE1C PIK3R2 SOS1 RASD1 PIK3R3 RPS6KA1 MAPK9 RAP1B PRKAR2A MRTFA REL RAP2A GNG3 PRKAG2 NFATC3 PRKCG SRC RALB RGS7 PRKCA PIK3C2G YAP1 OPRM1 STAT3 SYNGAP1 GPR85 MPPED2 P2RY14 GNG5 GNB2 PIK3R1 PDE10A GNG10 NFKBIA PRKACB MAP3K5 MAPK14 PRKACA

Column: Table1.docx-42-Supplemental_Table_S11A_Differentially_Expressed_Genes_Representing_Estrogen_Receptor_Signaling_in_Lactotropes_VCD_vs_Vehicle_control_females_1
Genes (47): PIK3R3 PIK3R1 NDUFA3 PIK3R2 PRKCA RASD1 MED27 FOXO1 NDUFB7 PRKCG NDUFA9 GNA13 EIF2B4 CREB3L2 PLCL1 JUN CACNA1E FOXO3 AKT1 PIK3C2G PDGFC NDUFS3 MED15 NDUFV3 PAK1 MED16 MED12L IGF2R NDUFS8 CREB3L1 JAK2 EIF4E CCNC ADCY6 PRKACA MED13 MAP2K2 GNAL NDUFB6 CDKN1A GNA11 PCNA PRKAB2 GNG4 CTBP1 PRKAR2A CACNA1B

Column: Table1.docx-43-Supplemental_Table_S11B_Differentially_Expressed_Genes_Representing_Estrogen_Receptor_Signaling_in_Lactotropes_VCD_vs_Vehicle_control_females_1
Genes (31): NDUFS3 TRRAP NDUFA5 UQCRC2 PRKAG2 SOS1 VEGFB SP1 PRKACA RALB POLR2B COXFA4 GNG10 GNG3 REL ZDHHC7 ATP5PB PRKAB2 SDHD NDUFA2 MMP23B NDUFA13 VEGFA TYK2 UQCRFS1 RAP1B GNG4 RAP2A PRKACB GNG5 GNB2

Column: Table1.docx-47-Supplemental_Table_S14A_Differentially_Expressed_17-_Estradiol_Target_Genes_in_Thyrotropes_and_3_Lactotrope_clusters_VCD_vs_Vehicle_control_females_1
Genes (38): ATP6AP1 ABCC5 ALK ARPC1B BIN1 CFAP97D2 CD68 CCNG1 AEBP1 CDC42BPA BTG1 AP1S1 DCPH1 B4GALT5 ATF3 ATXN3 ATP2B1 BRD4 BMP6 CD24 ARL4A ATP2B2 CDT1 BACE1 BLOC1S6 CITED1 BAX CLDN23 ANAPC4 ALDH2 ARC CHEK1 AGO2 BRCA2 ARSA BHLHE40 APOE COA5

Column: Table1.docx-48-Supplemental_Table_S14B_Differentially_Expressed_17-_Estradiol_Target_Genes_in_Thyrotropes_and_3_Lactotrope_clusters_VCD_vs_Vehicle_control_females_1
Genes (33): DYNLL1 CKB CDC42 DUSP10 CYB5A CD86 CYSTM1 CEBPG DDR1 DUSP5 CRLF1 CDKN1A DRG1 DNMT1 CLYBL CRKL CD83 CREB3L1 DOT1L CTSB CREB3L2 DAB2 CSE1L CUL4A COX7A2 CYP51A1 CD74 CLDN6 CXADR DOCK1 COX20 DMTN CYB561

Column: Table1.docx-49-Supplemental_Table_S14C_Differentially_Expressed_17-_Estradiol_Target_Genes_in_Thyrotropes_and_3_Lactotrope_clusters_VCD_vs_Vehicle_control_females_1
Genes (34): FARSB ENO1 FDFT1 GLA FOXO3 FARP1 EIF3G EWSR1 FYN ETV6 ENC1 ECHDC2 ETV5 GIPC2 GANAB FOXO1 EMP1 ENPP2 FHL1 FGFR2 G6PD FRS2 GNPTAB EGR4 ETV1 EFNA1 ELK3 ERH FLNB EFEMP1 GLS FBXO46 EGR2 GK

Column: Table1.docx-50-Supplemental_Table_S14D_Differentially_Expressed_17-_Estradiol_Target_Genes_in_Thyrotropes_and_3_Lactotrope_clusters_VCD_vs_Vehicle_control_females_1
Genes (35): IDE ITPK1 HS1BP3 IQGAP1 GRM5 IGF2R HIGD1A HMCN2 IL17RD GOSR2 ITGA9 GRB7 GRIN1 GRK3 GNB1 HERPUD1 HOMER1 ITGAV HSPH1 IRS2 HSPA9 HIVEP1 GNA11 IFRD1 HSPA5 IFRD2 IGSF1 HNRNPA1 IL13RA1 GSR INPP4B HLA-A IFI35 HMGCS1 HDAC5

Column: Table1.docx-51-Supplemental_Table_S14E_Differentially_Expressed_17-_Estradiol_Target_Genes_in_Thyrotropes_and_3_Lactotrope_clusters_VCD_vs_Vehicle_control_females_1
Genes (32): MAP2K2 LINGO2 MT2A MXRA7 MPPED2 MRPS23 MTMR4 MRAP2 MINAR1 ITGA3 MFN1 JAK2 MICAL2 MYB INPP5F MARCKS LDLR LAPTM5 KLF4 LIN7A MSMO1 MRPL52 MRPS12 MAPK8 MRPL41 LGR4 MAPK14 MAP2K6 MYCBP KAT6A LPIN1 MRPS27

Column: Table1.docx-52-Supplemental_Table_S14F_Differentially_Expressed_17-_Estradiol_Target_Genes_in_Thyrotropes_and_3_Lactotrope_clusters_VCD_vs_Vehicle_control_females_1
Genes (27): NDUFA3 OTUB2 PTCH1 NR3C2 PHF21B P4HA1 PDAP1 OSBPL7 PPL NDUFAF4 NRP1 PDGFC NUDT7 NR4A2 PON2 OLFM4 NDUFB11 NUDT9 PLAA OSBPL5 OGDH PIP5K1B PGK1 POLA1 PHB2 NFKBIA PIK3R2

Column: Table1.docx-53-Supplemental_Table_S14G_Differentially_Expressed_17-_Estradiol_Target_Genes_in_Thyrotropes_and_3_Lactotrope_clusters_VCD_vs_Vehicle_control_females_1
Genes (26): PAK1 PIK3R1 PDAP1 PDIA3 PDE4B PTBP2 PHF21B PTGS2 PCP4 PARD3 PNP PACRG PPP5C PPP2R2C PGK1 PSAT1 PON2 PRKCB PCYOX1 PLAGL1 PRICKLE2 PIP4K2A PAM PDZK1IP1 PLK2 PANK1

Column: Table1.docx-54-Supplemental_Table_S14H_Differentially_Expressed_17-_Estradiol_Target_Genes_in_Thyrotropes_and_3_Lactotrope_clusters_VCD_vs_Vehicle_control_females_1
Genes (23): RBL2 SSR1 SLC37A1 SDC1 SMAD2 RPN1 SSR3 RNF4 BTG1 RAN SLC25A12 SMAD3 RASD1 RB1 SAMHD1 RCOR1 RLIM RHOQ RGS7 RAB5C SEMA3A REL ST6GAL1

Column: Table1.docx-55-Supplemental_Table_S14I_Differentially_Expressed_17-_Estradiol_Target_Genes_in_Thyrotropes_and_3_Lactotrope_clusters_VCD_vs_Vehicle_control_females_1
Genes (30): SLC19A2 STIP1 SRSF7 SLC6A8 TMEM245 SLC12A2 SOS1 SLC2A13 TIAM1 SLC38A9 TMEM120B SREBF2 SIAH2 SLC31A1 TNFAIP3 TPR SOCS1 SCG2 SPAG9 TMPO TP53 TESK1 SREBF1 STAT3 SPRY2 SIN3B TMF1 TNS3 SGK1 STX3

Column: Table1.docx-56-Supplemental_Table_S14J_Differentially_Expressed_17-_Estradiol_Target_Genes_in_Thyrotropes_and_3_Lactotrope_clusters_VCD_vs_Vehicle_control_females_1
Genes (34): TRIM24 TP53I11 TRIP11 TPM1 TRIB1 ZBTB2 ZMAT3 TSC1 USP48 WFDC2 TSC22D3 ZYX ZNF219 TXNL4A ZNF317 VCAN VGF WLS ZNF516 UBE2B TRPC1 TUBB4B USP35 TMSB4X ZZZ3 ZNF503 UQCR11 TSC22D2 UBA5 ZEB2 ZCCHC12 TJP1 TUBA1B TIMM8B
